Paper: PMC12037090
Source: Rummagene, which extracts columns of genes from supplementary tables. Genes are given as human symbols even where the study used another organism, and not in the table's order.

Column: cm9-138-0916.nxml-Table_1-Classifications
Genes (5): HDAC2 SIRT2 SIRT1 SIRT3 HDAC3
